Paper: PMC6289114
Gene lists read by software from the paper's tables and supplementary files (Rummagene). Names were converted to human gene symbols, whatever the organism studied; row order is not kept.

Column: sdata2018284-s2.docx-0-Gene
Caption: Supplementary Table S1
Genes (172): ERCC1, FANCE, AQP9, TNFRSF1A, NBN, HIF1A, PDCD6IP, SYNE1, REV1, LRRFIP2, RAC1, PTPN12, ADCY1, MVP, PALM3, MEGF9, BRCA1, MUTYH, MBD4, LSM4, HSPB1, DAGLB, POLH, CLIC1, FANCA, TAF3, ABCB1, FBXO11, WRN, ZNF143, VAX2, CPED1, SAPCD1, ABCA13, RAD23B, ABCA9, EPO, MSH3, POU3F2, SLC2A1, VNN1, SCRN3, HSPA4, INTS2, ERCC6, ATR, NOS3, FBXL18, FBLL1, NQO1, CCN4, PLXNA2, HOXC10, PIP4P1, ALS2CL, DPAGT1, DDAH2, UTP25, XRCC5, XRCC1, LGALS9C, SLC22A2, MLH3, PMS2, FASN, XRCC2, NOS2, WDR64, CCNH, XPA, TNFRSF1B, CYP2E1, FANCD2, FSIP2, MAP4, HMGB2, SUMF1, SLC47A1, FANCF, RRM1, FANCC, ERCC4, TRIM49, SENP6, EXO1, TP53BP2, GPX1, ARHGAP26, ATP7A, STPG2, XRCC3, ABCC2, MPO, CAT, ACO1, ATP7B, TNF, XIAP, PAGR1, NFE2L2, ABCG2, GSTP1, DGCR2, MPHOSPH6, NFKB1, MCPH1, MSH6, PPP1R13L, PHF19, SOD2, DCHS1, AQP2, OGG1, RAB3D, SAXO6, RHOA, BRIP1, TMEM128, ANKRD27, ABCB10, FCGR2C, CES5A, RAD18, ABCB11, MYO15B, ACOT12, KEAP1, RPA1, XPC, POLQ, FABP9, PMS1, NRG3, ERCC5, NFKBIA, DHFR, POGLUT1, MSH4, MROH2A, MDM2, ADAMTS17, MAD2L2, HSPD1, SIRT1, POLE, MRE11, RPS12, ERAP2, GSTT1, TP53, ANXA4, AMZ2, POLR1G, PARP1, HMGB1, FUT9, PLPPR2, P2RX3, REV3L, MSH2, BRCA2, ERCC2, RAD51, MLH1, ATM, AEBP2, ACYP2, TP53INP1, WNK1, TMA16, HADHB, MSH5

Column: sdata2018284.nxml--Gene
Caption: this study, the primers of 16 SNPs identified from discovery stage were provided in **Table 1**  Primers of 16 SNPs for MassARRAY identified from discovery stageSLC2A1HSPD1SUMF1ABCG2ARHGAP26HLA-DQB1REV3LHSPB1WISP1ERCC6NPATATMCES5ABRCA1
Genes (14): ERCC6, ABCG2, CCN4, HSPD1, HLA-DQB1, SUMF1, ATM, SLC2A1, BRCA1, REV3L, ARHGAP26, CES5A, HSPB1, NPAT
